Gene lists read by software from the paper's tables and supplementary files (Rummagene). Names were converted to human gene symbols, whatever the organism studied; row order is not kept.

Genes (26): CREB1, NFE2L2, TP53, TGFB1, SIRT1, PTEN, PIK3CA, IL1B, CAV1, TIMP1, EGFR, PPARA, HIF1A, ALB, IFNG, HRAS, TLR4, JUN, STAT3, PPARG, MAPK1, KRAS, MTOR, MAPK3, MAPK14, IL6
Column: jtd-17-11-10149.nxml-Table_1-Node

Paper: PMC12688579
